Gene lists read by software from the paper's tables and supplementary files (Rummagene). Names were converted to human gene symbols, whatever the organism studied; row order is not kept.

Genes (21): ADCY10, ANO4, ATP8B1, CD36, CERCAM, CPA1, DPP6, EVC2, GCNT2, GMDS, IGDCC4, LUM, MAP6, NUP214, PRKD3, RNPEP, SEZ6L, SGSM1, SUSD1, SYT9, ZFAT
Column: genes-11-01050.nxml--Gene_with_TRDL
Caption: Both Entrepelado and Retinto varieties showed some TRDLs in genes (**Table 2**)  Genes with no common maternal transmission ratio distortion loci (TRDLs) detected in both Entrepelado and Retinto varietiesATP8B1IGDCC4NUP214ENSSSCG00000031496ENSSSCG00000031436PRKD3ADCY10ANO4LUMGMDSGCNT2EVC2SYT9ENSSSCG00000049020ENSSSCG00000031141RNPEPSGSM1SEZ6LDPP6ENSSSCG00000051610CPA1ENSSSCG00000050465ENSSSCG00000042120SUSD1CERCAMZFATMAP6ENSSSCG00000014877CD36

Paper: PMC7563664
